Source: Rummagene, which extracts columns of genes from supplementary tables. Genes are given as human symbols even where the study used another organism, and not in the table's order.

Genes (71): ACADVL ACTN2 ALDH3A1 ASXL1 ATP6AP1 CKAP5 COPA DDX21 DNAH11 EIF3C ELAVL1 FARSA FOXC2 GNA12 GNA13 GNAI1 GNAI2 GNAI3 GNAL GNAO1 GNAS GNAT1 GNAT2 GNAT3 GOLT1B H2AC11 H2AC12 H2AC14 H2AC18 H2AC20 H2AC25 H2AC4 H2AC6 H2AC7 H2AJ IMMT LARS1 LONP1 LUC7L MAGEA4 MME NRAP P4HB PA2G4 PABPC1 PATJ PCLO PHGDH PPP4R3A PRMT5 PRPF8 PSMA6 PSMG2 RAC1 RAP1A RAP1B RBMX RBMXL1 RPL10 RPL7 RPLP1 RPS27L SDF4 SF3A3 SHMT2 SMG1 TALDO1 TMA7 TNPO1 TUBB3 TXNRD1
Column: 41419_2024_7068_MOESM4_ESM.xlsx-Sheet1-Gene_Name

Paper: PMC11415494
